Gene lists read by software from the paper's tables and supplementary files (Rummagene). Names were converted to human gene symbols, whatever the organism studied; row order is not kept.

Genes (6): HAVCR1, HAVCR2, ITK, MED7, SGCD, TIMD4
Column: v1.xml-Table_1-Nearest_Gene

Paper: PMC6162188
